Gene lists read by software from the paper's tables and supplementary files (Rummagene). Names were converted to human gene symbols, whatever the organism studied; row order is not kept.

Genes (36): BCL2L2 AKT3 APC ARID1B ARID1A AKT1 ARAF BLM ARFRP1 AURKA ATRX BAP1 AR BTK ATR BRD4 ASXL1 BARD1 ALK BCL2L1 AURKB AXIN1 BCORL1 BRIP1 BRCA1 ARID2 BRAF AXL BCL2 ABL2 BCOR ATM AKT2 BTG1 BRCA2 ACVR1B
Column: npjgenmed201637-s1.doc-0-ABL1
Caption: in Table 1 are the results of hybrid-capture based NGS15 performed by Foundation Medicine (**Supplementary Tables 1 and 2**)  Click here for additional data file

Genes (36): CCND1 CRLF2 CD79A CSF1R CRKL CTCF CIC CD79B CDH1 CDK12 CBL CHD4 CTNNA1 CDKN2A CCNE1 CDK8 CARD11 CUL3 CHEK2 CDKN2B CDKN1B CEBPA CYLD CDK6 CHD2 CCND3 CDKN2C CDK4 CTNNB1 CCND2 CHEK1 DAXX CDKN1A CBFB CD274 CREBBP
Column: npjgenmed201637-s1.doc-0-C11orf30_EMSY
Caption: in Table 1 are the results of hybrid-capture based NGS15 performed by Foundation Medicine (**Supplementary Tables 1 and 2**)  Click here for additional data file

Genes (37): EZH2 EP300 FANCD2 ERBB3 EPHB1 FGF23 FANCC EPHA7 FGF3 FGF19 FGF14 ERG DOT1L EGFR FANCE EPHA3 ERBB2 FBXW7 ESR1 FGF4 DICER1 FANCA FAT1 ERBB4 FANCG DNMT3A TENT5C FANCL FGF6 ERRFI1 FAS FANCF FGFR2 FGFR1 FGFR3 FGF10 EPHA5
Column: npjgenmed201637-s1.doc-0-DDR2
Caption: in Table 1 are the results of hybrid-capture based NGS15 performed by Foundation Medicine (**Supplementary Tables 1 and 2**)  Click here for additional data file

Genes (36): FOXL2 FH FLT1 GATA2 FRS2 GRM3 FLT3 GNA11 IKBKE IGF1R GNAQ GATA6 FLCN IGF2 GLI1 GATA4 GATA1 H3-3A GATA3 FOXP1 GSK3B ADGRA2 HRAS GNA13 FLT4 IDH2 GNAS HSP90AA1 IKZF1 HSD3B1 GRIN2A FUBP1 HGF IDH1 HNF1A GABRA6
Column: npjgenmed201637-s1.doc-0-FGFR4
Caption: in Table 1 are the results of hybrid-capture based NGS15 performed by Foundation Medicine (**Supplementary Tables 1 and 2**)  Click here for additional data file

Genes (33): INPP4B LMO1 MDM2 JAK2 MCL1 MDM4 KEAP1 KLHL6 MAP2K4 MED12 KDR MAGI2 MAP2K2 KDM5C INHBA KRAS KDM6A LZTR1 MAP2K1 IRF2 MAP3K1 JAK3 IRS2 MEF2B LRP1B KDM5A JAK1 KEL LYN IRF4 MEN1 JUN KIT
Column: npjgenmed201637-s1.doc-0-IL7R
Caption: in Table 1 are the results of hybrid-capture based NGS15 performed by Foundation Medicine (**Supplementary Tables 1 and 2**)  Click here for additional data file

Genes (36): MYC MRE11 NTRK3 PDCD1LG2 PAK3 MSH6 NTRK2 PDGFRB PBRM1 MPL NRAS MYCN PDGFRA NPM1 MSH2 NOTCH1 PAX5 NKX2-1 NOTCH3 NSD1 NFE2L2 PALB2 PIK3C2B MYD88 MTOR MITF MLH1 NFKBIA PDK1 MUTYH PRKN NF1 NF2 NOTCH2 NUP93 NTRK1
Column: npjgenmed201637-s1.doc-0-MET
Caption: in Table 1 are the results of hybrid-capture based NGS15 performed by Foundation Medicine (**Supplementary Tables 1 and 2**)  Click here for additional data file

Genes (36): SDHC PTPN11 RUNX1T1 RUNX1 RAD51 PIK3CG PLCG2 ROS1 QKI RAF1 PRKAR1A RAC1 PTCH1 SDHB RET PIK3CB PRSS8 RPTOR PTEN PRKDC PIK3R2 RNF43 RAD50 PIK3R1 PMS2 RBM10 PREX2 PRDM1 PRKCI SDHA PPP2R1A POLE RB1 RARA RANBP2 POLD1
Column: npjgenmed201637-s1.doc-0-PIK3CA
Caption: in Table 1 are the results of hybrid-capture based NGS15 performed by Foundation Medicine (**Supplementary Tables 1 and 2**)  Click here for additional data file

Genes (33): SNCAIP TNFAIP3 SMARCA4 SYK SPOP SMARCB1 TNFRSF14 SMAD2 SOX10 SMO SOX2 SPEN STAT4 SF3B1 SMAD4 TOP2A STAG2 SUFU SRC STK11 SLIT2 SPTA1 SOX9 TOP1 SETD2 TSC1 SMAD3 TSC2 TP53 SOCS1 TAF1 TGFBR2 STAT3
Column: npjgenmed201637-s1.doc-0-SDHD
Caption: in Table 1 are the results of hybrid-capture based NGS15 performed by Foundation Medicine (**Supplementary Tables 1 and 2**)  Click here for additional data file

Genes (9): WT1 XPO1 CCN6 ZBTB2 VEGFA ZNF217 U2AF1 ZNF703 VHL
Column: npjgenmed201637-s1.doc-0-TSHR
Caption: in Table 1 are the results of hybrid-capture based NGS15 performed by Foundation Medicine (**Supplementary Tables 1 and 2**)  Click here for additional data file

Genes (9): SMARCA4 NOTCH1 CTNNA1 CDKN2A CDKN1A LRP1B TP53 FLT1 SLIT2
Column: npjgenmed201637.nxml--Molecular_alterations

Paper: PMC5142752
